Paper: PMC10174404
Gene lists read by software from the paper's tables and supplementary files (Rummagene). Names were converted to human gene symbols, whatever the organism studied; row order is not kept.

Column: medi-102-e33739-s005.xlsx-Table_S4-Supplementary_Table_S4_Genes_identified_for_signature_construction
Genes (29): CLDN9, CMYA5, CXCR2, DOK7, ENC1, FBXO5, FOXE1, GADD45A, GBP2, IRX3, ITGA5, KCNF1, KLHL5, KNSTRN, MAD2L1, MBOAT1, MLLT11, MMP1, NBPF1, PLA2G10, PMEPA1, RAB3IP, RASAL1, SERPINA3, SGPP2, SLC39A8, TGFBI, UBE2L6, WWOX

Column: medi-102-e33739-s002.xlsx-Table_S2-Supplementary_Table_S2_Senescence-related_genes_retrieved_from_SeneQuest
Genes (722): AAMDC, ABAT, ABCC3, ABCC4, ABLIM2, ABTB1, ACACB, ACBD7, ACKR2, ACSL1, ACYP1, ADAP2, ADCY1, ADGRG1, ADIRF, ADM, AGAP3, AGR3, AGRN, AKT1, ALDH1A3, ALDH6A1, AMOT, ANG, ANKRD9, ANXA2, ANXA2R, ANXA3, AOX1, APOBEC3B, APOE, ARHGAP19, ARHGAP33, ARHGDIB, ARHGEF39, ARMCX6, ARSG, ASB9, ASF1B, ATAD2, ATOSA, ATOSB, ATP6V0A4, ATRX, AURKA, AURKB, B3GALNT1, B4GALT1, BARD1, BCAS1, BCL2L1, BHLHE40, BID, BIK, BIN1, BIRC5, BMP1, BMP7, BOK, BORA, BRCA1, BRI3, BRINP3, BST2, BUB1, BUB1B, C1QTNF6, CA2, CAB39L, CACNA1H, CADM1, CALML5, CAMK2B, CARD9, CASP4, CAST, CAV1, CAV2, CBX1, CBX5, CCDC167, CCDC34, CCDC74A, CCDC85A, CCL5, CCNA1, CCNA2, CCNB1, CCNB2, CCND1, CCNF, CD59, CDC14B, CDC20, CDC25A, CDC25C, CDC45, CDCA2, CDCA3, CDCA4, CDCA5, CDCA7, CDCA7L, CDCA8, CDK1, CDK5RAP2, CDKN1A, CDKN2A, CDKN3, CDT1, CEACAM6, CENPA, CENPH, CENPI, CENPK, CENPM, CENPN, CENPO, CENPS, CENPW, CEP55, CEP78, CEP85, CFAP206, CHAF1A, CHAF1B, CHEK1, CHEK2, CHN1, CHPF2, CHPT1, CHRNA5, CHTF18, CKAP2, CKAP2L, CKS1B, CLCC1, CLCF1, CLCN7, CLDN1, CLDN6, CLDN9, CLEC16A, CLIP3, CLSTN2, CMYA5, CNIH4, CNOT12, COCH, COL4A5, COL5A1, CPEB2, CREB3L2, CRIM1, CROT, CSRP1, CSRP2, CTNND2, CTSB, CTXN1, CXCL12, CXCR2, CYFIP2, CYSRT1, DACH1, DBNDD1, DCDC2, DDIAS, DDIT4, DDX11, DEPDC1, DEPDC1B, DHRS13, DHTKD1, DLG3, DLGAP5, DMKN, DNAAF3, DNAJC12, DNAJC9, DNMT3B, DOCK1, DOK7, DSCC1, DSN1, DUSP5, DUT, E2F2, E2F5, E2F7, EDN1, EGR1, ELOVL2, ELOVL6, EME1, ENC1, ENTREP1, EPAS1, EPB41L5, EPHX4, EPS8L1, ERBB2, ERCC6L, ERP27, ERRFI1, ESPL1, ESPN, ESR1, ETV5, EXO1, EYA2, EYA3, F2RL1, FAM149A, FANCA, FANCC, FANCD2, FANCE, FANCG, FANCI, FANCL, FBLN1, FBN2, FBXL18, FBXO17, FBXO32, FBXO5, FEN1, FGD3, FHL2, FJX1, FNDC3B, FOS, FOXE1, FOXM1, FRAS1, FSTL3, GAD1, GADD45A, GALC, GALNT10, GALNT18, GAS2L3, GBP2, GCHFR, GCK, GCNT1, GDF15, GEMIN2, GFRA1, GGCX, GGH, GIPC1, GLA, GMNN, GPER1, GPN3, GPRC5A, GPSM1, GPSM2, GSN, GTSE1, HASPIN, HAUS1, HAUS7, HAUS8, HELLS, HELZ2, HES2, HEY2, HHEX, HIRIP3, HJURP, HLA-F, HMGB2, HMMR, HNRNPM, HOMER3, HOXC4, HOXC6, HOXC9, HSPB2, HSPB8, ICE2, ID2, IDS, IDUA, IER5L, IFI27L1, IFI6, IFT25, IGF2BP2, IGFBP1, IGFBP3, IGFLR1, IL17RB, IL1RAP, IL22, IL4R, IMPA2, INCENP, INHBB, INTS4, IQSEC2, IRF9, IRX3, ISG15, ISG20, ISOC1, ITGA3, ITGA5, ITGB3, ITGB3BP, ITGB4, JMY, JUNB, JUP, KCNF1, KCNK15, KDELR3, KDM5B, KHNYN, KIAA0513, KIF11, KIF20A, KIF22, KIF23, KIF24, KIF2C, KIF3C, KIF4A, KIF5C, KIFAP3, KIFC1, KLF4, KLHL24, KLHL5, KLRK1, KNSTRN, KRT13, KRT7, KRT80, KRT81, KRT86, L2HGDH, L3HYPDH, LAD1, LARP6, LBR, LFNG, LGALS3BP, LHFPL2, LIG1, LIMCH1, LMCD1, LMNA, LMNB1, LMO2, LMTK3, LRR1, LYPD1, LYPD3, MAD2L1, MALL, MAOA, MAP3K9, MAP4K4, MAP6D1, MAPK3, MAPRE3, MASTL, MATN3, MBOAT1, MCM10, MCM2, MCM3, MCM5, MCM7, MDC1, MEF2D, MELK, METTL4, MEX3B, MGP, MICA, MICB, MID1, MKI67, MLLT11, MMP1, MMP10, MMP12, MMP3, MMS22L, MND1, MOB3C, MPZL2, MSMB, MTFP1, MTFR2, MTHFD1, MUC20, MVP, MXD1, MXD3, MYC, MYH7B, MYH9, MYL5, MYO19, MYO1B, NAT1, NAV2, NBPF1, NBPF10, NBPF15, NCAPD2, NCAPD3, NCAPG, NCAPG2, NDC80, NEBL, NEIL3, NEK2, NEK6, NELL1, NEURL1B, NHLRC2, NMB, NMNAT2, NMU, NOL12, NPNT, NREP, NRM, NUAK1, NUDT1, NUDT6, NUP62CL, NUPR1, NUSAP1, NXNL2, OGG1, OIP5, OLFML3, OPLAH, OPTN, ORAI3, ORC1, ORC6, OSBPL1A, PABPC4L, PACSIN3, PAM, PAQR7, PARP1, PARP12, PARP14, PARP2, PARP9, PBK, PCDH10, PCGF2, PCK2, PCLAF, PCNA, PCNX2, PCP4, PCSK1N, PCSK6, PDLIM1, PDZD2, PECR, PFKFB3, PGR, PHACTR2, PHF19, PHGDH, PHLDA2, PIEZO1, PIF1, PIGK, PIK3C2B, PIK3IP1, PIMREG, PINK1, PKIB, PKMYT1, PKP1, PLA2G10, PLCD3, PLD1, PLEC, PLEKHA6, PLEKHF1, PLK1, PLLP, PLXNB2, PMEL, PMEPA1, PMF1, PNKD, PNPLA7, POC1A, POLA2, POLD1, POLE, POLE2, PPARG, PPL, PPP2R5D, PRAG1, PRC1, PRICKLE2, PRIM1, PRIM2, PRNP, PRPF38A, PRR11, PSMC3IP, PSPH, PSRC1, PTGER2, PTPN21, PTPRE, PTPRK, PTRH1, PTTG1, PXMP2, PYGL, QPCT, RAB11FIP1, RAB11FIP5, RAB26, RAB30, RAB3IP, RAC1, RACGAP1, RAD51, RAD51AP1, RAD51C, RAD54B, RASAL1, RASD1, RB1, RBL1, RBL2, RBM24, RBMS1, RBPMS2, RCAN1, RDX, REPS2, RFC2, RFC3, RFC4, RFC5, RFTN1, RHBDF2, RIPPLY3, RMI1, RMI2, RMND1, RNASEH2A, RND1, RND3, RNF114, RNF144B, RNFT2, RPS27A, RRM2, RTTN, S100A11, S100A13, S100A14, S100A16, S100A4, S100A8, S100A9, S100P, SACK1D, SALL1, SALL4, SAP30, SASH1, SAT1, SCCPDH, SCUBE2, SDC1, SDSL, SEL1L3, SELENOM, SERF2, SERINC2, SERPINA1, SERPINA3, SFR1, SFRP1, SGK1, SGO1, SGPP2, SIRT1, SKA2, SKA3, SKP2, SLC16A10, SLC16A14, SLC25A18, SLC2A10, SLC31A2, SLC35A1, SLC37A3, SLC39A8, SLC45A4, SLC9A7, SLITRK4, SMAD3, SNRNP25, SNRNP35, SP110, SPATA7, SPC24, SPC25, SPHK1, SPINK1, SPRY1, SRC, SRPK2, SRPX, ST7, STAT1, STAT3, STEAP3, STIL, STMN1, STOM, STOX2, SUV39H1, SYCE2, SYTL2, TACC1, TACC2, TACC3, TACSTD2, TAF5, TBX2, TCF19, TEDC1, TEDC2, TEX30, TFF3, TGFBI, TGFBR2, TGIF1, THOC6, TICRR, TIMELESS, TIMP1, TIMP2, TINCR, TIPE1, TIPIN, TK1, TMEM107, TMEM150A, TMEM158, TMEM79, TMPO, TNFAIP1, TNFRSF12A, TNFRSF21, TNFSF13B, TNS3, TOP2A, TP53, TP53INP1, TPK1, TPM2, TPX2, TRERF1, TRIB1, TRIP13, TROAP, TUBB2A, TUBB3, TWIST1, TWIST2, UBE2C, UBE2L6, UBE2T, UCP2, UHRF1, ULBP2, UNC5A, UPP1, UST, VKORC1, VTCN1, WDR26, WIPI1, WIPI2, WRAP53, WRN, WSB1, WWOX, YBX2, YPEL2, YPEL3, ZC2HC1C, ZDHHC1, ZDHHC7, ZEB1, ZFYVE26, ZMAT3, ZMYND15, ZNF217, ZNF274, ZNF519, ZNF695, ZNFX1, ZWINT, ZYX
